Paper: PMC2533025
Source: Rummagene, which extracts columns of genes from supplementary tables. Genes are given as human symbols even where the study used another organism, and not in the table's order.

Column: 1471-2164-9-399.nxml--Human_ortholog
Caption: prompted us to examine their mutant phenotypes in other organisms. We found that 69 (**4**)  Genetic disorders linked to human TF genes conserved among nematodes, fly, mouse, and humanPax6FEZF1SIX1TBX20CHD7TITF1SATB2LHX3Pou4f3GATA1MBNL2Nr2e3PHOX2ASIX3Srebf1LIN28BARXTfamNEUROD1LMX1BGRHL2Smad4NR4A2POU3F3ZEB1MYNNSmarcb1CREBBPDLX5ING3FLI1HNF4ATbx2SNAI2KLF3
Genes (27): ARX, CHD7, CREBBP, DLX5, FEZF1, FLI1, GATA1, GRHL2, HNF4A, ING3, KLF3, LHX3, LIN28B, LMX1B, MBNL2, MYNN, NEUROD1, NKX2-1, NR4A2, PHOX2A, POU3F3, SATB2, SIX1, SIX3, SNAI2, TBX20, ZEB1
